Paper: PMC6663879
Gene lists read by software from the paper's tables and supplementary files (Rummagene). Names were converted to human gene symbols, whatever the organism studied; row order is not kept.

Column: zbc11637.nxml--Peptide
Genes (5): LUC7L2, LUC7L3, RBM39, SRSF11, U2AF2
